Source: Rummagene, which extracts columns of genes from supplementary tables. Genes are given as human symbols even where the study used another organism, and not in the table's order.

Genes (547): ABCA7 ABCG1 ABLIM1 ABTB1 ABTB2 ACACB ACTN1 ADA2 ADAM23 ADAMTS10 ADAMTS17 ADAMTS7 ADARB2 ADCY4 ADGRG1 ADHFE1 ADM ADRB2 AFAP1 AFAP1L2 AGRN AHI1 AHNAK AIM2 AK4 ALDOC AMPH AMY1A AMY1B AMY1C AMZ1 ANK3 ANKRD24 ANLN ANO7 AQP3 ARG2 ARHGEF40 ARRDC5 ASPM ATP2A1 ATP8A1 ATXN7L1 AUTS2 B3GALT2 BAIAP3 BATF BATF3 BBC3 BCAT1 BCL2 BCL2A1 BCL2L1 BCL2L11 BEND5 BNIP3L BOLA3 BTBD8 C11orf21 C12orf42 C1QTNF6 C1orf21 C4B C5 CALHM2 CAMKK1 CAPG CATSPERB CCL1 CCL3L1 CCL3L3 CCL4L1 CCL4L2 CCL5 CCR1 CCR7 CCR8 CD101 CD40LG CD68 CD83 CDC6 CDCA3 CDCA7L CDCP1 CDH23 CEBPD CFH CHAC2 CHI3L2 CHMP7 CISH CIT CLIC4 CLU CMA1 CMSS1 CNTF COL11A2 COLGALT2 CORO1C COXFA4L3 CRACR2B CREM CRTAM CRYBG2 CRYBG3 CSF1 CSF2 CSGALNACT1 CTLA4 CTNS CTSF CTSG CTTN CUBN CXCL10 CYB561 CYB561D2 CYP51A1 DACT3 DAPK2 DDIT4 DDX4 DDX43 DENND5A DEPDC7 DHCR24 DHRS12 DISC1 DNAH11 DNASE1L2 DOCK3 DPEP2 DTHD1 DTL DUOX1 DUSP3 DUSP4 DUSP5 DUSP6 EAF2 EBI3 EFHC1 EGR2 EGR3 ENO1 ENPEP ENTPD1 EPB41L4B EPOP ERBB3 ERMP1 EVI5 F2R FABP5 FADS1 FADS2 FAM162A FAM234B FAM241A FAM47E-STBD1 FCGBP FCMR FCRL6 FGD3 FGFBP2 FKBP6 FOS FOSB FOSL2 FOXD1 FOXP3 FRAT1 FRY FSCN1 FZD3 GAB3 GADD45B GALE GALNT8 GAPDH GAS6 GATA6 GBE1 GBP6 GINS2 GNA15 GNAO1 GNG4 GPI GPR183 GPT GPT2 GRAMD2B GRB10 GREP1 GRIP1 GRM2 GSN GSTM1 GSTM2 GSTM4 GSTM5 GZMB GZMH H2AC6 HBEGF HEATR9 HILPDA HIP1 HJURP HK2 HLF HMGCS1 HOMER2 HSP90AB1 HSPA6 HSPD1 HSPE1 ICAM1 IER3 IFI27 IFI30 IFIT2 IFNG IL10 IL13 IL15 IL21R IL24 IL2RA IL4R IL5 IL7R IMMP2L IMPDH2 INSRR IQGAP3 IRF4 IRF5 IRF8 IRGM IRS1 ITGA1 ITGA6 JAM3 JCAD JMJD7-PLA2G4B KANK1 KCNA2 KCNA3 KCNA6 KCNN4 KCNQ1 KIAA0825 KIAA1549L KIF14 KIF18B KIF20A KLHDC1 KLKB1 LAIR1 LAIR2 LAMP3 LDHA LDLR LIMA1 LIMD2 LIN7A LINGO3 LLGL2 LMF1 LMNA LRFN1 LRRD1 LTA LTB4R LY9 MACROH2A2 MAL MAML2 MAP2K6 MAP7 MB21D2 MCM10 MCM2 MCM6 MCTP1 MCUB MEGF6 METTL1 MFSD2A MGAT3 MICAL2 MORN2 MORN3 MPP7 MROH6 MTFP1 MTHFD1L MTHFD2 MVB12B MYB MYBL1 MYC MYH7B MYO1B MYO1F MYOF NAMPT NAPSA NATD1 NBEAL2 NCAM1 NCF4 NCR3LG1 NDFIP2 NEURL1B NFIL3 NINJ1 NKD1 NLRP1 NME1 NME1-NME2 NME2 NMUR1 NPM3 NPTX1 NR1D2 NR4A3 NRBP2 NT5DC2 NTNG2 NTRK1 NTRK2 NUAK2 OLFM2 OSM P2RX5 P4HA1 P4HA2 PAICS PANX1 PARP8 PARPBP PATJ PCSK4 PDGFD PER3 PFKFB4 PGAM1 PGAM4 PGK1 PHKA1 PHLDA1 PHLDB1 PIK3R6 PIP5K1B PITPNC1 PKM PLA2G4A PLA2G4B PLA2G6 PLAUR PLB1 PLCD1 PLCH2 PLEC PLEKHB1 PLEKHG3 PLEKHN1 PLXDC1 PLXNA4 PMAIP1 PMCH PNMA3 PPA1 PPFIA4 PPME1 PRDX4 PRKCE PRRC2B PSAT1 PSMD14 PSRC1 PTGIR PTGIS PTGS2 PTPN3 PUS7 PYCR1 RAB27B RAB37 RAMP1 RASGEF1A RASGRF2 RASGRP2 RASGRP3 RASSF1 RFPL2 RGS16 RGS17 RGS18 RHOU RIMKLA RIPOR2 RMI2 RNASE6 RNF144A RNF44 RPS6KA2 RSAD2 RXRA RYR2 S100A4 SAP25 SCARB1 SCD SCML4 SCUBE1 SDC4 SDK2 SELPLG SEMA4A SERPINB8 SETBP1 SHF SIGIRR SIGLEC12 SIK1 SIX4 SLAMF8 SLC14A1 SLC16A1 SLC17A9 SLC29A1 SLC2A14 SLC2A3 SLC30A3 SLC35F3 SLC39A10 SLC39A14 SLC41A2 SLC43A3 SLC44A5 SLC67A1 SLC6A20 SLC9A9 SLCO4A1 SLFN14 SMS SNX9 SOCS1 SOCS3 SORD SORL1 SOWAHA SPINT2 SPNS3 SPRY1 SPTB ST8SIA1 ST8SIA6 STARD4 STK38 STOM SUN2 SUSD3 SYNE1 SYNE2 SYNGR1 SYP SYTL3 TC2N TCEANC TCF7 TCTN3 TESC TFRC TGM1 THBS1 THRA TIMD4 TLCD3A TLE1 TLE2 TMEM116 TMEM204 TMOD2 TMPRSS3 TNFRSF10A TNFRSF18 TNFRSF4 TNFRSF8 TNFRSF9 TNFSF13B TNIP3 TNNT3 TOX TPI1 TPM2 TPMT TPRG1 TRAF4 TRAM2 TRANK1 TRIB1 TRIM17 TRIM3 TRMO TROAP TSKU TSPAN32 TTC21A TTC22 TTC39B TTYH2 TXK UBE2F UST VCAM1 VDR VEGFA VLDLR VTI1B VXN WARS1 WHRN WNT16 XYLT1 YPEL1 YPEL3 ZBED2 ZBP1 ZBTB32 ZC3H12C ZCCHC18 ZDHHC9 ZFR2 ZMAT1 ZMYND10 ZNF215 ZNF33B ZNF449 ZNF541 ZNF683
Column: elife-24476-supp1.docx-0-Genes_modulated_in_activated_vs_resting_MR1T_cell_clones
Caption: and downregulated 413 genes, whereas DGB70 cells up-regulated 432 genes and down-regulated 285 genes (**Supplementary file 1**)  Genes modulated in activated vs. resting MR1T cell clones.DOI: http://dx.doi.org/10.7554/eLife.24476.016

Genes (511): ABCA7 ABLIM1 ABTB2 ADA2 ADAM23 ADAMTS7 ADARB2 ADGRG1 ADHFE1 ADRB2 AEBP1 AFAP1 AGBL3 AGRN AIM2 AK4 AKAP7 AKR1C3 AKTIP ALDOC AMY1A AMY1B AMY1C ANK3 ANKEF1 ANKRD30BL ANKRD33B ANLN ANO7 APOBEC3H AQP3 ARG2 ARHGAP31 ASPM ATP2A1 ATP8A1 AURKB BATF BATF3 BBS5 BCAT1 BCL2 BCL2L1 BCL2L14 BEND5 BIRC3 BIRC5 BLVRA BNIP3 BSN BTBD8 C11orf21 C12orf42 C17orf58 C3 C5orf63 CABP4 CACNA1I CAMK1 CAMK2G CAMKK1 CATSPERB CCDC141 CCDC184 CCL1 CCL3 CCL3L3 CCNB2 CCR7 CCR9 CD101 CD274 CD38 CD40LG CD83 CD86 CD9 CDC20 CDCA2 CDCA3 CDCA5 CDCA8 CDCP1 CDH23 CDKN2D CENPA CENPF CERCAM CHI3L2 CHN2 CHRFAM7A CISH CIT CLCF1 CLU CMA1 CNTF COPG2 CORO1C COXFA4L3 CPNE7 CREM CRTAM CRYBG2 CSF1 CSF2 CTLA4 CTSG CTTN CXCL10 CYB561 DACT3 DBN1 DDIT4 DDX4 DEPDC1 DEPDC7 DLGAP5 DOK4 DPEP2 DTHD1 DUSP1 DUSP2 DUSP4 DUSP5 DUSP6 E2F7 E2F8 EBI3 EGR1 EGR2 EGR3 ELL3 ENO1 ENPEP ENPP3 EPB41L4B EPOP EPSTI1 ESCO2 EVI5 FABP5 FAM111B FAM167A FAM241A FAM43A FAM47E FAM47E-STBD1 FBXO16 FCGBP FCRL6 FES FLVCR2 FOS FOSB FOSL2 FOXD1 FOXP3 FRY FSCN1 GADD45B GAS6 GATA6 GBE1 GBP1 GBP6 GCNT1 GFOD1 GLB1L2 GLDC GLIS2 GNAO1 GNG4 GPC1 GPR146 GPR153 GPR160 GPT2 GRAMD2B GRB10 GREP1 GSTM1 GSTM2 GSTM5 GTSE1 GZMB HAPLN3 HAVCR1 HAVCR2 HILPDA HIVEP1 HJURP HK2 HMMR HOMER2 HSPA6 ICAM1 ICAM2 ICAM5 ICOSLG IER3 IFI30 IFI44 IFI6 IFIT1 IFIT3 IFNG IFNL1 IFNLR1 IKZF2 IL10 IL12RB2 IL13 IL18RAP IL1RAP IL24 IL2RA IL3RA IL4R IL5 IL7R INSRR IPMK IQGAP3 IRF4 IRF8 IRGM IZUMO4 JAM3 JUNB KCNA2 KCNH4 KCNQ1 KIAA0825 KIAA1549L KIF14 KIF15 KIF18B KIF20A KIF23 KIF2C KIF4A KIT KLRD1 LAG3 LAIR1 LAIR2 LAMP3 LDHA LEF1 LIMA1 LPAR6 LRP5 LTA LTB LTB4R LY9 MACROH2A2 MAL MAP2K6 MB21D2 MCUB MEGF6 METRNL MFSD2A MGAT3 MGLL MICAL2 MIIP MKI67 MPP7 MPZL2 MRC2 MTFP1 MTHFD1L MTHFD2 MTURN MX1 MX2 MYB MYO1B MYOF N4BP3 NAB2 NAMPT NANOGP8 NCKIPSD NCR3LG1 NDFIP2 NEIL3 NEK2 NEURL1B NFIL3 NFKBIZ NINJ1 NKD1 NMT2 NPTX1 NR1D2 NR4A1 NR4A2 NR4A3 NT5M NTRK1 NTRK2 NUAK2 OAS1 OASL OGFRL1 OSM P2RX5 P4HA1 P4HA2 P4HA3 PAICS PAQR8 PARPBP PBK PDE4D PDGFD PER3 PFKFB3 PFKFB4 PGAM4 PGK1 PHKA1 PHLDA1 PHLDB1 PIF1 PIK3R6 PIM3 PITPNM2 PKM PLA2G4B PLAUR PLB1 PLCD1 PLCH2 PLXDC1 PLXNA4 PLXND1 PMAIP1 PMCH PNMA3 POLQ PPAN PPFIA4 PPME1 PRAG1 PRKCE PROK2 PRR11 PRR29 PSAT1 PSD PTGDR2 PTGIR PTGIS PTPN3 PTPRN2 PYCR1 RAB37 RAMP1 RASGEF1A RASGEF1B RASGRP2 RAVER2 RCBTB2 RGS16 RGS17 RGS18 RHOU RIMBP3 RIMBP3B RIMBP3C RIMKLA RNASE6 RNF214 RPS6KA2 RRM2 RSPH3 RTKN2 RXRA RYR2 S100A4 SBF2 SCARB1 SCD SCML4 SCUBE1 SDC4 SDK2 SECTM1 SELENOP SEMA4A SERPINE2 SETBP1 SH2D2A SHCBP1 SHF SIGIRR SIGLEC12 SIK1 SKA3 SLAMF8 SLC14A1 SLC16A3 SLC17A3 SLC2A14 SLC2A3 SLC30A3 SLC39A14 SLC39A8 SLC41A2 SLC43A3 SLC6A20 SLC7A5 SLC9A7 SLCO4A1 SLF1 SLFN14 SMS SNX9 SOCS1 SOCS3 SORL1 SOWAHA SPINT1 SPNS3 SPOCK1 SPON1 SPRY1 SQLE SREBF1 ST7 ST8SIA1 ST8SIA6 STMN1 STRIP2 STX11 SYNGR1 SYP SYT15 SYTL3 TC2N TCF7 TCTN3 TFRC TIMD4 TLCD3A TLE2 TMEM204 TMOD2 TMPRSS3 TNFRSF10A TNFRSF18 TNFRSF4 TNFRSF8 TNFRSF9 TNFSF13B TNIP3 TNNT3 TOP2A TPI1 TPM2 TPX2 TRABD2A TRAF4 TRAM2 TRIB1 TRIP13 TROAP TRPM2 TRPS1 TSKU TSPAN32 TTC21A TTK TTLL1 USP18 UST VCAM1 VDR VEGFA VLDLR VTI1B VWCE VXN WARS1 WHRN WNT16 ZBED2 ZBTB10 ZBTB16 ZBTB32 ZC3H12C ZCCHC18 ZDHHC9 ZFHX3 ZGLP1 ZMYND10 ZNF215 ZNF282 ZNF300 ZNF33B ZNF395 ZNF449 ZNF541 ZNF629 ZNF683 ZWINT
Column: elife-24476-supp1.docx-0-Genes_modulated_in_activated_vs_resting_MR1T_cell_clones_2

Paper: PMC5459576
